Paper: PMC11214528
Source: Rummagene, which extracts columns of genes from supplementary tables. Genes are given as human symbols even where the study used another organism, and not in the table's order.

Column: mmc3.docx-0-Candidate_Features
Genes (17): ABCC4 CKB CRAT DHRS13 DUSP4 ERBB2 GCNT1 GRB7 HLA-DQA1 HLA-DQB1 PEG10 SLC1A4 SLC25A10 ST6GALNAC2 STARD3 TP53I13 TSPAN13
